Paper: PMC11401668
Gene lists read by software from the paper's tables and supplementary files (Rummagene). Names were converted to human gene symbols, whatever the organism studied; row order is not kept.

Column: BMRI2022-7033478.nxml-Table_3-Unnamed_4
Genes (6): KCNE4, MARCHF4, HR, VASN, MYBPH, C5AR2
